Paper: PMC12006882
Gene lists read by software from the paper's tables and supplementary files (Rummagene). Names were converted to human gene symbols, whatever the organism studied; row order is not kept.

Column: MDS-40-739-s001.docx-1-Assay
Genes (5): TFF2, CCL25, CRKL, NADK, STAMBP
